Source: Rummagene, which extracts columns of genes from supplementary tables. Genes are given as human symbols even where the study used another organism, and not in the table's order.

Genes (28): CD151 CD226 CD44 CD9 CDH1 CEACAM1 CIB2 CTNNA1 CTNNAL1 CTNND1 DCHS1 FBLN7 ICAM1 ICAM2 IGSF3 ITGA11 ITGA2 ITGAE ITGAV ITGAX ITGB1BP1 LAMA5 NINJ1 PCDHA1 PCDHA4 PECAM1 PGD SELE
Column: main.nxml--Gene
Caption: PGD2 and LTE4 of a particularly large number of transcripts associated with leukocyte adhesion (**Table I**)  List of genes encoding adhesion molecules upregulated by PGD2, LTE4, or their combination in TH2 cells detected by using a microarray∗PGD2FBLN7IGSF3CTNNAL1CTNNA1NINJ1CEACAM1PECAM1CD226CD9DCHS1ICAM1PCDHA4LAMA5SELEITGAVITGAXCD44ITGA2ITGB1BP1CTNND1ICAM2CIB2PCDHA1CD151ITGAECDH1ITGA11

Genes (19): CSF1 CSF2 CXCL8 FASLG IL10 IL13 IL21 IL22 IL3 IL5 IL9 LTA PDGFA PGD TNF TNFSF10 TNFSF11 TNFSF14 TNFSF8
Column: main.nxml--Upregulation

Genes (12): BMP4 BMP8B GDF9 IFNA5 IFNK IL15 IL17C IL18 IL24 NODAL TGFB3 TNFSF13B
Column: main.nxml--Unnamed_4

Paper: PMC4418751
